Source: Rummagene, which extracts columns of genes from supplementary tables. Genes are given as human symbols even where the study used another organism, and not in the table's order.

Genes (52): BACH2 CREB3 CREM CUX1 E2F1 EBF1 EBF3 ESRRA ETV5 FOXP2 GATA6 GLIS2 HES6 HIC2 HOXB2 HSF2 INSM1 ISL2 KLF13 MAF MEIS1 MSC NEUROD2 NEUROG1 NEUROG2 NFATC4 NHLH1 NHLH2 NKX6-1 NRL OLIG2 OLIG3 ONECUT2 PAX3 PHOX2B PKNOX2 POU2F2 POU3F2 POU6F2 RARA RFX3 RXRG SNAI1 SNAI2 TCF12 TCF4 TEAD1 TLX2 VAX2 ZBTB18 ZEB1 ZNF75D
Column: 41467_2023_43602_MOESM3_ESM.xlsx-Supplementary_Data_2-Unnamed_1
Caption: We previously established NYGCe00**1**  Supplementary Data 1 - 5

Genes (458): ABL1 ADNP2 AEBP2 AFF3 AGAP3 APBB1 APC ARNT2 ARX ASB8 ASCC3 ATF3 BACH2 BAZ2B BCL11A BDP1 BIN1 BRCA2 BRD1 BRIP1 BTG1 BTG2 CALCOCO1 CASZ1 CBFA2T2 CBFA2T3 CBFB CBX4 CBX8 CEBPB CEBPG CEBPZ CELF3 CENPK CHD7 CNBP COIL CREB3 CREBL2 CREG1 CREM CRTC1 CRY1 CSRP2 CTDSPL CTNNBIP1 CUX1 DACH1 DACH2 DAZAP2 DDX54 DEK DENND4A DIP2C DMRTA1 E2F1 E2F3 EBF1 EBF2 EBF3 EIF2AK2 ELAVL2 ELK1 ELL2 ENO1 EPC1 ERCC2 ERF ESRRA ESRRG ETS1 ETV4 ETV5 EYA2 EZH2 FHL2 FOXA3 FOXD3 FOXM1 FOXN2 FOXO1 FOXO4 FOXP2 FOXP4 FXR2 GATA6 GLIS2 GTF2B GZF1 H2BC21 HABP4 HDAC4 HDAC5 HDAC7 HDAC9 HES1 HES4 HES6 HESX1 HEY1 HEY2 HEYL HIC2 HIVEP3 HLX HMGA1 HMGA2 HMGB3 HMGN5 HMGXB4 HOMEZ HOXB2 HSBP1 HSF2 HTATIP2 ID1 ID3 ID4 IFI16 ING4 INSM1 INSM2 IRF3 IRX1 IRX2 IRX3 IRX5 ISL1 ISL2 JADE1 JARID2 JAZF1 JMJD1C JMY JUN JUNB JUND KAT2B KAT6A KAT7 KHSRP KLF12 KLF13 KLF7 KMT2E KRABD4 LCOR LHX2 LHX4 LHX9 LIMD1 LIN28A LMO1 LRRFIP1 LZTR1 LZTS1 MAF MAF1 MAFF MAML3 MAZ MCM2 MCM3 MCM4 MCM5 MCM6 MCM7 MCM8 MED13 MED17 MED31 MED7 MED8 MEF2C MEIS1 MEIS2 MEIS3 MIS18BP1 MSC MSL3 MTA3 MXD1 MXD4 MXI1 MYBBP1A MYBL2 MYCL MYCN MYT1 MYT1L NAA15 NCOA1 NCOA6 NCOR2 NELFCD NEUROD1 NEUROD2 NEUROD4 NEUROG1 NEUROG2 NFATC4 NFE2L3 NFIA NFIL3 NFXL1 NHLH1 NHLH2 NIFK NKX6-1 NKX6-2 NMI NOCT NOTCH3 NOTCH4 NPAS3 NPM1 NPM2 NR2F1 NR5A2 NRIP1 NRL OLIG1 OLIG2 OLIG3 ONECUT2 ORC2 PA2G4 PARN PARP1 PAWR PAX3 PAX6 PBX1 PBX3 PBX4 PBXIP1 PDLIM1 PDLIM4 PER3 PHF13 PHF19 PHF21A PHF21B PHF5A PHOX2A PHOX2B PHTF1 PIAS2 PIR PITX2 PKNOX1 PKNOX2 PNRC2 POLR1B POLR1D POLR1E POLR1H POLR3E POU2F2 POU3F2 POU3F3 POU4F1 POU4F2 POU6F2 PRDM13 PRDM2 PRDM5 PRDM6 PRDM8 PROX1 PSIP1 PTMA PYGO1 RAD51 RAI1 RARA RB1 RBFOX2 RBL1 RCOR2 RELA REST RFX3 RFX5 RNF14 RNF19A RORA RREB1 RUNX1T1 RUVBL1 RUVBL2 RXRB RXRG SALL2 SALL4 SATB1 SATB2 SCMH1 SCML2 SCRT1 SCRT2 SERTAD2 SETBP1 SFMBT1 SHOX2 SIM1 SIRT2 SIX1 SIX3 SIX4 SLC2A4RG SMAD3 SMAD7 SMAD9 SMARCA2 SMARCC2 SNAI1 SNAI2 SNAPC2 SNRPB SNRPD1 SOX11 SOX12 SOX13 SOX2 SOX5 SRCAP SRRM1 SSB SSBP2 SSBP3 SSBP4 SSRP1 ST18 STAT6 SUPT16H SUPT7L TAF13 TAF4B TAF9B TBC1D2B TBPL1 TBX3 TCEA1 TCEA2 TCF12 TCF15 TCF19 TCF4 TCF7L1 TCF7L2 TCOF1 TEAD1 TEAD4 TFAP4 TFE3 TGIF1 THRA TIMELESS TLE1 TLE2 TLE3 TLE5 TLX2 TLX3 TOB1 TOPORS TOX3 TP53BP1 TRERF1 TRIM24 TRIM28 TRIM5 TRIP13 TRIP4 TSC22D1 TSC22D3 TSG101 TSHZ1 TSHZ2 TULP3 TULP4 VAX2 WDHD1 WWP1 WWTR1 XBP1 XRCC6 YAF2 YBX3 ZBTB10 ZBTB18 ZBTB2 ZBTB20 ZBTB24 ZBTB3 ZBTB33 ZDHHC2 ZEB1 ZEB2 ZFHX3 ZFP90 ZHX1 ZHX3 ZIC2 ZKSCAN1 ZNF101 ZNF107 ZNF114 ZNF121 ZNF138 ZNF146 ZNF16 ZNF160 ZNF184 ZNF197 ZNF219 ZNF248 ZNF25 ZNF250 ZNF26 ZNF280B ZNF281 ZNF337 ZNF382 ZNF398 ZNF410 ZNF436 ZNF441 ZNF445 ZNF446 ZNF491 ZNF512 ZNF544 ZNF546 ZNF551 ZNF567 ZNF568 ZNF581 ZNF589 ZNF596 ZNF599 ZNF611 ZNF627 ZNF641 ZNF649 ZNF675 ZNF688 ZNF708 ZNF71 ZNF75D ZNF764 ZNF785 ZNF83 ZNF862 ZNHIT3 ZSCAN10 ZSCAN2
Column: 41467_2023_43602_MOESM3_ESM.xlsx-Supplementary_Data_2-Unnamed_2
Caption: We previously established NYGCe00**1**  Supplementary Data 1 - 5

Genes (1889): AATF ABL1 ABT1 ABTB1 ABTB3 ADNP ADNP2 AEBP1 AEBP2 AFF1 AFF3 AFF4 AGAP3 AHCTF1 AHR AIP AIRE AKAP17A ALX1 ALX3 ALX4 ALYREF ANKEF1 ANKRA2 ANKRD1 ANKRD10 ANKRD2 ANKRD22 ANKRD30A ANKRD33 ANKRD42 ANKRD45 ANKRD49 ANKRD53 ANKRD54 ANKRD55 ANKRD6 ANKRD7 ANKS1A ANKS3 ANKZF1 APBB1 APBB2 APC APEX1 AR ARHGAP35 ARID1A ARID1B ARID3A ARID3B ARID4A ARID4B ARID5B ARNT ARNT2 ARX ASB1 ASB10 ASB11 ASB15 ASB4 ASB6 ASB8 ASB9 ASCC1 ASCC2 ASCC3 ASCL2 ASCL3 ASH1L ASH2L ASXL1 ATF1 ATF2 ATF3 ATF4 ATF5 ATF6 ATF6B ATF7 ATF7IP ATM ATOH1 ATRX BACH1 BACH2 BARD1 BARHL1 BARHL2 BARX1 BARX2 BATF BATF3 BAZ1A BAZ1B BAZ2B BBX BCL11A BCL11B BCL3 BCL6 BCL6B BCLAF1 BCOR BDP1 BHLHA15 BHLHE40 BHLHE41 BIN1 BLZF1 BMAL1 BMAL2 BNC1 BOLA1 BPTF BRCA1 BRCA2 BRD1 BRD7 BRD8 BRDT BRF1 BRIP1 BRPF1 BRPF3 BRWD1 BTAF1 BTF3 BTG1 BTG2 BUD31 BZW1 C1D CALCOCO1 CAPN15 CARF CASZ1 CAVIN1 CBFA2T2 CBFA2T3 CBFB CBX3 CBX4 CBX6 CBX7 CBX8 CDC5L CDX1 CDX2 CDX4 CEBPA CEBPB CEBPD CEBPE CEBPG CEBPZ CELF3 CENPB CENPK CERS2 CERS3 CERS4 CERS5 CHAF1A CHD1 CHD2 CHD4 CHD5 CHD7 CHD8 CIC CIITA CITED2 CITED4 CLASRP CLOCK CNBP CNOT2 CNOT3 CNOT4 CNOT6 CNOT6L CNOT7 CNOT8 CNTRL COIL COPS2 COPS5 CRABP2 CRAMP1 CREB1 CREB3 CREB3L1 CREB3L3 CREB3L4 CREB5 CREBBP CREBL2 CREBZF CREG1 CREM CRTC1 CRX CRY1 CSDC2 CSDE1 CSRP2 CSRP3 CTBP1 CTCF CTCFL CTDP1 CTDSPL CTNNB1 CTNNBIP1 CTNNBL1 CTR9 CUX1 CUX2 CXXC1 DAB2 DACH1 DACH2 DAXX DAZAP2 DBP DDB1 DDB2 DDX20 DDX5 DDX54 DEAF1 DEDD DEDD2 DEK DENND4A DHX38 DIDO1 DIP2C DLX1 DLX2 DLX3 DLX4 DLX5 DLX6 DMAP1 DMBX1 DMRT1 DMRT2 DMRT3 DMRTA1 DMRTB1 DMRTC2 DMTF1 DNAJC2 DNMT1 DNMT3A DNMT3L DOT1L DPF1 DPF2 DPF3 DR1 DRAP1 DTX1 E2F1 E2F2 E2F3 E2F4 E2F5 E2F6 E2F8 E4F1 EAF1 EBF1 EBF2 EBF3 EBF4 ECD EDF1 EED EEF1A1 EGR1 EGR2 EGR3 EGR4 EHF EHMT1 EHMT2 EIF2AK2 EIF5B ELAVL2 ELF1 ELF2 ELF3 ELF4 ELF5 ELK1 ELK3 ELK4 ELL ELL2 ELOA ELOA2 ELOB ELOC EMX1 EMX2 EN1 EN2 ENO1 EOMES EP300 EP400 EPAS1 EPC1 ERCC2 ERCC3 ERCC6 ERCC8 ERF ERG ESPL1 ESR1 ESR2 ESRRA ESRRB ESRRG ESX1 ETS1 ETS2 ETV1 ETV2 ETV3 ETV4 ETV5 ETV6 ETV7 EVX1 EWSR1 EYA2 EYA3 EYA4 EZH1 EZH2 FANK1 FBXL19 FBXO7 FCMR FEV FHL2 FHL5 FIGLA FIZ1 FLI1 FMR1 FOS FOSB FOSL1 FOSL2 FOXA1 FOXA2 FOXA3 FOXB1 FOXC1 FOXC2 FOXD2 FOXD3 FOXD4 FOXD4L1 FOXD4L3 FOXE1 FOXE3 FOXF1 FOXF2 FOXG1 FOXH1 FOXI1 FOXJ1 FOXJ2 FOXJ3 FOXK2 FOXL1 FOXL2 FOXM1 FOXN1 FOXN2 FOXN3 FOXN4 FOXO1 FOXO3 FOXO4 FOXP1 FOXP2 FOXP3 FOXP4 FOXQ1 FOXS1 FUBP1 FUBP3 FUS FXR1 FXR2 GABPA GABPB1 GATA1 GATA2 GATA3 GATA4 GATA5 GATA6 GATAD1 GATAD2A GATAD2B GBX2 GCFC2 GCM1 GCM2 GFI1 GFI1B GLI1 GLI2 GLI3 GLI4 GLIS1 GLIS2 GLIS3 GMEB1 GMEB2 GON4L GRHL1 GSC GSC2 GSX1 GSX2 GTF2A1 GTF2A2 GTF2B GTF2E1 GTF2E2 GTF2F1 GTF2F2 GTF2H1 GTF2H2 GTF2H3 GTF2H4 GTF2I GTF2IRD1 GTF3A GTF3C1 GTF3C2 GTF3C3 GTF3C4 GTF3C5 GZF1 H1-0 H1-10 H1-2 H1-3 H1-4 H1-5 H1-6 H2BC11 H2BC15 H2BC21 H2BC3 H2BC5 H2BC9 HABP4 HAND1 HAND2 HAX1 HBP1 HCFC1 HCLS1 HDAC1 HDAC11 HDAC2 HDAC3 HDAC4 HDAC5 HDAC7 HDAC8 HDAC9 HDGF HDGFL2 HDX HELZ HELZ2 HES1 HES2 HES4 HES6 HES7 HESX1 HEXIM1 HEY1 HEY2 HEYL HHEX HIC1 HIC2 HIF1A HIF1AN HIF3A HINFP HIRA HIVEP1 HIVEP2 HIVEP3 HLF HLTF HLX HMBOX1 HMG20A HMG20B HMGA1 HMGA2 HMGB2 HMGB3 HMGB4 HMGN1 HMGN2 HMGN3 HMGN4 HMGN5 HMGXB3 HMGXB4 HMX1 HNF1A HNF1B HNF4A HNF4G HNRNPAB HNRNPD HNRNPK HNRNPR HNRNPUL1 HOMEZ HOPX HOXA1 HOXA10 HOXA11 HOXA13 HOXA2 HOXA3 HOXA4 HOXA5 HOXA6 HOXA7 HOXB1 HOXB13 HOXB2 HOXB3 HOXB4 HOXB5 HOXB6 HOXB7 HOXB8 HOXB9 HOXC10 HOXC11 HOXC12 HOXC13 HOXC5 HOXC6 HOXC8 HOXC9 HOXD1 HOXD10 HOXD11 HOXD12 HOXD13 HOXD3 HOXD8 HOXD9 HR HSBP1 HSF1 HSF2 HSF2BP HSF4 HSFY1 HTATIP2 HTATSF1 HTT ID1 ID2 ID3 ID4 IFI16 IGHMBP2 IKBKB IKBKG IKZF1 IKZF2 IKZF3 ILF2 ILF3 ING1 ING2 ING3 ING4 ING5 INSM1 INSM2 INTS12 IRF1 IRF2 IRF2BP1 IRF3 IRF4 IRF5 IRF6 IRF7 IRF8 IRX1 IRX2 IRX3 IRX4 IRX5 IRX6 ISL1 ISL2 IVNS1ABP JADE1 JADE2 JADE3 JARID2 JAZF1 JDP2 JMJD1C JMY JUN JUNB JUND KANK2 KAT2B KAT5 KAT6A KAT6B KAT7 KCNIP3 KDM2A KDM2B KDM4A KDM4B KDM4C KDM5A KDM5B KDM5C KDM5D KHDRBS1 KHDRBS2 KHSRP KLF1 KLF10 KLF11 KLF12 KLF13 KLF14 KLF15 KLF16 KLF2 KLF3 KLF4 KLF5 KLF6 KLF7 KLF8 KLF9 KMT2A KMT2B KMT2C KMT2D KMT2E KNTC1 KRABD4 L3MBTL1 L3MBTL2 L3MBTL3 L3MBTL4 LBX1 LCOR LCORL LDB1 LDB2 LEF1 LHX1 LHX2 LHX3 LHX4 LHX5 LHX6 LHX9 LIMD1 LIN28A LMO1 LMO2 LMO3 LMO4 LMX1A LMX1B LRRFIP1 LYL1 LZTR1 LZTS1 MAF MAF1 MAFA MAFB MAFF MAFG MAFK MAML1 MAML3 MAP3K7CL MATR3 MAX MAZ MBD1 MBD2 MBD3 MBD3L1 MCM2 MCM3 MCM4 MCM5 MCM6 MCM7 MCM8 MCM9 MDM4 MECOM MECP2 MED1 MED12 MED13 MED14 MED15 MED16 MED17 MED20 MED21 MED23 MED27 MED30 MED31 MED4 MED6 MED7 MED8 MEF2A MEF2C MEF2D MEIS1 MEIS2 MEIS3 MEN1 MEOX1 MEOX2 MIS18BP1 MITF MIXL1 MKX MLLT1 MLLT10 MLLT3 MLLT6 MLX MLXIPL MMS19 MNDA MNT MNX1 MPHOSPH8 MPLKIP MRTFA MRTFB MSC MSL3 MSX1 MSX2 MTA1 MTA2 MTA3 MTF1 MTF2 MXD1 MXD3 MXD4 MXI1 MYB MYBBP1A MYBL1 MYBL2 MYC MYCL MYCN MYEF2 MYF5 MYF6 MYNN MYOCD MYOD1 MYOG MYT1 MYT1L MZF1 NAA15 NAB1 NAB2 NANOG NANOGNB NAP1L2 NAP1L3 NAP1L4 NBPF11 NCOA1 NCOA2 NCOA3 NCOA5 NCOA6 NCOR1 NCOR2 NDN NEIL2 NELFA NELFB NELFCD NELFE NEUROD1 NEUROD2 NEUROD4 NEUROD6 NEUROG1 NEUROG2 NEUROG3 NFAT5 NFATC1 NFATC2 NFATC3 NFATC4 NFE2 NFE2L1 NFE2L2 NFE2L3 NFIA NFIB NFIC NFIL3 NFIX NFKB1 NFKB2 NFKBIA NFKBIB NFKBIL1 NFKBIZ NFRKB NFX1 NFXL1 NFYA NFYB NFYC NHLH1 NHLH2 NIFK NKD2 NKRF NKX2-1 NKX2-2 NKX2-3 NKX2-5 NKX2-8 NKX3-1 NKX3-2 NKX6-1 NKX6-2 NKX6-3 NMI NOCT NONO NOTCH2 NOTCH3 NOTCH4 NPAS1 NPAS2 NPAS3 NPM1 NPM2 NR0B1 NR0B2 NR1D1 NR1D2 NR1H2 NR1H3 NR1H4 NR1I2 NR1I3 NR2C1 NR2C2 NR2E1 NR2F1 NR2F2 NR2F6 NR3C1 NR3C2 NR4A1 NR4A2 NR4A3 NR5A1 NR5A2 NRBF2 NRF1 NRIP1 NRL NSD1 NSD2 NSD3 NSMCE3 NUPR1 OLIG1 OLIG2 OLIG3 ONECUT1 ONECUT2 ORC2 OTX1 OTX2 OVOL1 OVOL2 PA2G4 PAPOLA PAPOLG PARN PARP1 PATZ1 PAWR PAX1 PAX2 PAX3 PAX4 PAX5 PAX6 PAX7 PAX8 PAX9 PAXBP1 PBRM1 PBX1 PBX2 PBX3 PBX4 PBXIP1 PCBD1 PCBD2 PCGF2 PCGF6 PDCD11 PDLIM1 PDLIM4 PDX1 PER1 PER2 PER3 PGBD1 PGR PHB2 PHF1 PHF10 PHF12 PHF13 PHF14 PHF19 PHF2 PHF20 PHF21A PHF21B PHF23 PHF3 PHF5A PHF6 PHF7 PHF8 PHOX2A PHOX2B PHTF1 PIAS1 PIAS2 PIAS4 PIR PITX1 PITX2 PITX3 PKNOX1 PKNOX2 PLAG1 PLAGL1 PLAGL2 PLRG1 PML PMS1 PNN PNRC2 POGK POLR1A POLR1B POLR1C POLR1D POLR1E POLR1H POLR2A POLR2B POLR2C POLR2D POLR2E POLR2F POLR2G POLR2H POLR2I POLR2J POLR2J3 POLR2K POLR2L POLR3A POLR3B POLR3D POLR3E POLR3F POLR3H POLR3K POU1F1 POU2AF1 POU2F1 POU2F2 POU2F3 POU3F1 POU3F2 POU3F3 POU3F4 POU4F1 POU4F2 POU4F3 POU5F1 POU5F1B POU6F1 POU6F2 PPARA PPARD PPARG PPARGC1A PPARGC1B PQBP1 PRDM1 PRDM10 PRDM12 PRDM13 PRDM14 PRDM16 PRDM2 PRDM4 PRDM5 PRDM6 PRDM7 PRDM8 PRDM9 PREB PRICKLE3 PROP1 PROX1 PRP4K PRRX1 PRRX2 PSIP1 PTF1A PTMA PTTG1 PURA PWP1 PYGO1 PYGO2 RAD51 RAD51B RAD54B RAI1 RAI14 RARA RARB RARG RAX RAX2 RB1 RBBP4 RBBP7 RBBP8NL RBCK1 RBFOX2 RBL1 RBL2 RBM14 RBM15 RBM39 RBMX RBMXL2 RBPJ RBPJL RCOR2 REL RELA RELB RERE REST REXO4 RFC1 RFX1 RFX2 RFX3 RFX4 RFX5 RFX6 RFXANK RFXAP RGS14 RHOXF1 RHOXF2 RING1 RLF RLIM RNF14 RNF141 RNF19A RNF2 RNF4 RNF6 RNPS1 RORA RORB RORC RREB1 RSF1 RUNX1 RUNX1T1 RUNX2 RUNX3 RUVBL1 RUVBL2 RXRA RXRB RXRG SAFB SAFB2 SALL1 SALL2 SALL3 SALL4 SAP18 SAP30 SAP30BP SATB1 SATB2 SCAF1 SCAF8 SCAND1 SCMH1 SCML1 SCML2 SCRT1 SCRT2 SEC14L2 SERTAD1 SERTAD2 SERTAD3 SETBP1 SF1 SFMBT1 SFPQ SFSWAP SHOX SHOX2 SHPRH SIM1 SIM2 SIN3A SIN3B SIRT1 SIRT2 SIRT3 SIRT4 SIRT5 SIRT7 SIX1 SIX2 SIX3 SIX4 SIX5 SIX6 SKI SKIL SLA2 SLC2A4RG SLF1 SMAD1 SMAD2 SMAD3 SMAD4 SMAD6 SMAD7 SMAD9 SMARCA1 SMARCA2 SMARCA4 SMARCA5 SMARCAD1 SMARCB1 SMARCC1 SMARCC2 SMARCD1 SMARCD2 SMARCD3 SMARCE1 SMG1 SMURF2 SMYD1 SNAI1 SNAI2 SNAI3 SNAPC1 SNAPC2 SNAPC3 SNAPC4 SNAPC5 SND1 SNIP1 SNRNP27 SNRPB SNRPD1 SNW1 SOWAHC SOX1 SOX10 SOX11 SOX12 SOX13 SOX14 SOX15 SOX17 SOX2 SOX21 SOX3 SOX30 SOX4 SOX5 SOX6 SOX7 SOX8 SOX9 SP1 SP100 SP110 SP140 SP2 SP3 SP4 SP7 SP8 SPDEF SPEN SPI1 SPIC SPO11 SPOCD1 SPZ1 SRCAP SREBF1 SREBF2 SRF SRRM1 SRSF1 SRSF10 SRSF3 SRSF5 SRSF6 SRSF9 SRY SS18L1 SSB SSBP2 SSBP3 SSBP4 SSRP1 SSX1 SSX2 SSX4 SSX5 ST18 STAT1 STAT2 STAT3 STAT4 STAT5A STAT5B STAT6 STON1-GTF2A1L SUB1 SUFU SUGP1 SUGP2 SUPT16H SUPT3H SUPT4H1 SUPT5H SUPT6H SUPT7L SUV39H2 SUZ12 TADA2A TADA3 TAF1 TAF10 TAF11 TAF12 TAF13 TAF15 TAF1A TAF1B TAF1C TAF1L TAF4 TAF4B TAF5 TAF5L TAF6 TAF6L TAF7 TAF9 TAF9B TAL1 TAL2 TARBP1 TARBP2 TARDBP TAX1BP3 TBC1D22A TBC1D2B TBL1X TBP TBPL1 TBR1 TBX1 TBX10 TBX15 TBX18 TBX19 TBX2 TBX20 TBX21 TBX22 TBX3 TBX4 TBX5 TBX6 TBXT TCEA1 TCEA2 TCEA3 TCEANC TCEANC2 TCERG1 TCF12 TCF15 TCF19 TCF20 TCF21 TCF3 TCF4 TCF7 TCF7L1 TCF7L2 TCFL5 TCOF1 TEAD1 TEAD2 TEAD3 TEAD4 TEF TFAP2A TFAP2B TFAP2C TFAP2D TFAP2E TFAP4 TFCP2 TFCP2L1 TFDP1 TFDP2 TFDP3 TFE3 TFEB TFEC TFPT TGFB1I1 TGIF1 TGIF2 TGIF2LX TGIF2LY THAP7 THRA THRAP3 THRB TIAL1 TIGD4 TIMELESS TLE1 TLE2 TLE3 TLE5 TLE6 TLX1 TLX2 TLX3 TMF1 TNFAIP3 TOB1 TOE1 TONSL TOP2B TOPORS TOX TOX2 TOX3 TOX4 TP53 TP53BP1 TP63 TP73 TRERF1 TRIB3 TRIM15 TRIM21 TRIM22 TRIM24 TRIM25 TRIM27 TRIM28 TRIM29 TRIM31 TRIM32 TRIM33 TRIM5 TRIP11 TRIP13 TRIP4 TRIP6 TRPS1 TRRAP TSC22D1 TSC22D2 TSC22D3 TSC22D4 TSG101 TSHZ1 TSHZ2 TSHZ3 TTF2 TULP3 TULP4 TWIST1 TWIST2 UBE2K UBN1 UBP1 UBTF UIMC1 UPF1 URI1 USF1 USF2 UTF1 VAX1 VAX2 VCY VDR VENTX VEZF1 VGLL1 VGLL2 VHL VSX1 VSX2 WBP11 WDHD1 WT1 WWP1 WWTR1 XAB2 XBP1 XPC XRCC3 XRCC5 XRCC6 YAF2 YBX1 YBX2 YBX3 YEATS2 YEATS4 YTHDC1 YY1 ZBTB1 ZBTB10 ZBTB11 ZBTB14 ZBTB16 ZBTB17 ZBTB18 ZBTB2 ZBTB20 ZBTB21 ZBTB22 ZBTB24 ZBTB25 ZBTB26 ZBTB3 ZBTB32 ZBTB33 ZBTB34 ZBTB35 ZBTB37 ZBTB38 ZBTB39 ZBTB40 ZBTB43 ZBTB45 ZBTB46 ZBTB48 ZBTB5 ZBTB6 ZBTB7A ZBTB7B ZBTB9 ZC3H4 ZDHHC1 ZDHHC13 ZDHHC15 ZDHHC16 ZDHHC2 ZDHHC21 ZDHHC6 ZDHHC7 ZDHHC9 ZEB1 ZEB2 ZFHX2 ZFHX3 ZFP1 ZFP14 ZFP2 ZFP28 ZFP30 ZFP36 ZFP36L1 ZFP36L2 ZFP37 ZFP42 ZFP57 ZFP64 ZFP82 ZFP90 ZFPL1 ZFPM1 ZFPM2 ZFX ZFY ZHX1 ZHX2 ZHX3 ZIC1 ZIC2 ZIC3 ZIM2 ZIM3 ZKSCAN1 ZKSCAN3 ZKSCAN4 ZKSCAN5 ZKSCAN7 ZKSCAN8 ZMYM2 ZMYND11 ZNF100 ZNF101 ZNF107 ZNF114 ZNF12 ZNF121 ZNF124 ZNF132 ZNF133 ZNF134 ZNF135 ZNF136 ZNF138 ZNF14 ZNF140 ZNF141 ZNF142 ZNF143 ZNF146 ZNF148 ZNF154 ZNF155 ZNF157 ZNF16 ZNF160 ZNF165 ZNF169 ZNF174 ZNF175 ZNF18 ZNF180 ZNF182 ZNF184 ZNF189 ZNF19 ZNF195 ZNF197 ZNF2 ZNF200 ZNF202 ZNF205 ZNF207 ZNF208 ZNF211 ZNF212 ZNF213 ZNF214 ZNF215 ZNF217 ZNF219 ZNF22 ZNF221 ZNF222 ZNF224 ZNF225 ZNF226 ZNF227 ZNF229 ZNF230 ZNF232 ZNF234 ZNF235 ZNF236 ZNF239 ZNF24 ZNF248 ZNF25 ZNF250 ZNF251 ZNF253 ZNF254 ZNF256 ZNF257 ZNF26 ZNF263 ZNF264 ZNF266 ZNF267 ZNF273 ZNF276 ZNF277 ZNF280A ZNF280B ZNF281 ZNF282 ZNF283 ZNF285 ZNF287 ZNF292 ZNF296 ZNF3 ZNF30 ZNF300 ZNF302 ZNF304 ZNF311 ZNF317 ZNF319 ZNF32 ZNF324 ZNF326 ZNF331 ZNF333 ZNF334 ZNF335 ZNF337 ZNF33A ZNF34 ZNF341 ZNF343 ZNF345 ZNF347 ZNF35 ZNF350 ZNF354A ZNF354B ZNF354C ZNF366 ZNF37A ZNF382 ZNF383 ZNF384 ZNF385A ZNF394 ZNF396 ZNF397 ZNF398 ZNF404 ZNF407 ZNF408 ZNF41 ZNF410 ZNF416 ZNF417 ZNF418 ZNF419 ZNF420 ZNF423 ZNF426 ZNF429 ZNF43 ZNF430 ZNF431 ZNF432 ZNF433 ZNF436 ZNF439 ZNF44 ZNF440 ZNF441 ZNF442 ZNF443 ZNF444 ZNF445 ZNF446 ZNF449 ZNF45 ZNF451 ZNF454 ZNF460 ZNF461 ZNF462 ZNF467 ZNF469 ZNF471 ZNF473 ZNF479 ZNF48 ZNF480 ZNF483 ZNF486 ZNF490 ZNF491 ZNF493 ZNF496 ZNF500 ZNF501 ZNF502 ZNF507 ZNF510 ZNF512 ZNF512B ZNF513 ZNF514 ZNF519 ZNF540 ZNF544 ZNF546 ZNF547 ZNF549 ZNF550 ZNF551 ZNF554 ZNF555 ZNF556 ZNF557 ZNF558 ZNF560 ZNF563 ZNF565 ZNF566 ZNF567 ZNF568 ZNF57 ZNF570 ZNF571 ZNF573 ZNF577 ZNF578 ZNF580 ZNF581 ZNF582 ZNF583 ZNF584 ZNF585A ZNF585B ZNF586 ZNF589 ZNF592 ZNF593 ZNF596 ZNF597 ZNF599 ZNF606 ZNF610 ZNF611 ZNF613 ZNF615 ZNF623 ZNF624 ZNF626 ZNF627 ZNF638 ZNF639 ZNF641 ZNF644 ZNF649 ZNF653 ZNF655 ZNF669 ZNF670 ZNF671 ZNF675 ZNF677 ZNF679 ZNF688 ZNF689 ZNF7 ZNF70 ZNF700 ZNF707 ZNF708 ZNF71 ZNF711 ZNF713 ZNF714 ZNF74 ZNF75A ZNF75D ZNF76 ZNF764 ZNF765 ZNF766 ZNF768 ZNF77 ZNF778 ZNF785 ZNF786 ZNF79 ZNF80 ZNF81 ZNF823 ZNF83 ZNF84 ZNF85 ZNF862 ZNF875 ZNF90 ZNF91 ZNF92 ZNF93 ZNFX1 ZNHIT3 ZRANB2 ZSCAN1 ZSCAN10 ZSCAN16 ZSCAN18 ZSCAN2 ZSCAN21 ZSCAN22 ZSCAN23 ZSCAN31 ZSCAN32 ZSCAN4 ZSCAN5A ZSCAN9 ZSWIM4 ZZZ3
Column: 41467_2023_43602_MOESM3_ESM.xlsx-Supplementary_Data_3-Unnamed_1
Caption: We previously established NYGCe00**1**  Supplementary Data 1 - 5

Genes (119): AFF4 AHR AIP APBB2 ARID1B ASB1 BHLHA15 BMAL1 BRWD1 CBX4 CDX4 CEBPA CHD5 CNOT6 CREBZF CRY1 CTDP1 CTNNB1 DLX5 E2F1 EBF1 EGR3 EHF ELK3 EMX1 FOXN2 FOXQ1 GATA1 GTF2A2 H1-4 HIF3A HOXB3 HOXC13 HSFY1 HTATIP2 INSM1 ISL2 JADE3 JUNB JUND KLF10 KLF14 LHX4 MECP2 MEOX2 MLLT6 MPHOSPH8 NBPF11 NEUROG3 NFAT5 NFKBIB NKRF NKX3-2 NR1D2 NR1I2 PAX2 PAX7 PHF12 PHOX2A POLR2B POLR2J POU2F3 POU3F2 PRDM5 PRDM6 RAI14 RBPJ RCOR2 RORB SCRT2 SIX5 SKI SLA2 SMAD3 SNAI2 SOX15 TAF1L TAF5 TBPL1 TCEA2 TFEB THRA TOX4 TSC22D3 TSHZ3 UBE2K VAX2 VGLL2 ZBTB18 ZBTB43 ZFP2 ZFPM1 ZFY ZIC1 ZIM3 ZKSCAN3 ZNF107 ZNF136 ZNF141 ZNF200 ZNF239 ZNF250 ZNF282 ZNF3 ZNF311 ZNF324 ZNF34 ZNF440 ZNF441 ZNF502 ZNF510 ZNF547 ZNF554 ZNF563 ZNF573 ZNF639 ZNF671 ZNF92 ZZZ3
Column: 41467_2023_43602_MOESM3_ESM.xlsx-Supplementary_Data_4-Supplementary_Data_4_Top_neuron-essential_TFs_neTFs_and_k-means_cluster_identity
Caption: We previously established NYGCe00**1**  Supplementary Data 1 - 5

Genes (1538): AATF ABL1 ABT1 ABTB1 ABTB3 ADNP ADNP2 AEBP1 AEBP2 AFF1 AFF3 AFF4 AGAP3 AHCTF1 AHR AIP AIRE AK6 ALX1 ALX3 ALX4 ALYREF ANKEF1 ANKRA2 ANKRD1 ANKRD10 ANKRD2 ANKRD22 ANKRD33 ANKRD42 ANKRD45 ANKRD49 ANKRD54 ANKRD55 ANKRD6 ANKRD7 ANKS1A ANKS3 ANKZF1 APBB2 APC APEX1 AR ARHGAP35 ARID1A ARID1B ARID3A ARID3B ARID4A ARID4B ARID5B ARNT ARNT2 ARX ASB1 ASB10 ASB11 ASB12 ASB15 ASB3 ASB4 ASB6 ASB8 ASB9 ASCC1 ASCC2 ASCC3 ASCL1 ASCL2 ASCL3 ASH1L ASH2L ASXL1 ATF1 ATF2 ATF3 ATF4 ATF5 ATF6 ATF6B ATF7IP ATM ATOH1 BACH1 BARD1 BARHL1 BARHL2 BARX1 BARX2 BATF BATF3 BAZ1A BAZ1B BAZ2B BBX BCL11A BCL11B BCL3 BCL6 BCL6B BCLAF1 BCOR BDP1 BHLHA15 BHLHE40 BHLHE41 BIN1 BLZF1 BMAL1 BMAL2 BMI1 BNC1 BOLA1 BRCA1 BRCA2 BRD7 BRDT BRF1 BRIP1 BRPF1 BRPF3 BRWD1 BTAF1 BTF3 BTG1 BTG2 CALCOCO1 CAPN15 CARF CASZ1 CAVIN1 CBFA2T2 CBFA2T3 CBFB CBX3 CBX4 CBX6 CBX7 CBX8 CDC5L CDX1 CDX2 CDX4 CEBPA CEBPB CEBPE CEBPG CEBPZ CELF3 CENPB CENPK CERS2 CERS3 CERS4 CERS5 CHAF1A CHD1 CHD2 CHD4 CHD5 CHD7 CHD8 CHURC1 CIC CIITA CITED1 CITED2 CITED4 CLASRP CLOCK CNBP CNOT2 CNOT3 CNOT6 CNOT6L CNOT7 CNOT8 COIL COPS2 COPS5 CRABP2 CRAMP1 CREB1 CREB3 CREB3L1 CREB3L3 CREB3L4 CREBBP CREBL2 CREBZF CREG1 CRTC1 CRX CRY1 CSDC2 CSDE1 CSRP2 CSRP3 CTBP1 CTCF CTCFL CTDP1 CTDSPL CTNNB1 CTNNBIP1 CTNNBL1 CTR9 CUX1 CUX2 CXXC1 DAB2 DACH1 DACH2 DAXX DAZAP2 DBP DCP1A DDB1 DDB2 DDIT3 DDX20 DDX5 DDX54 DEAF1 DEDD DEDD2 DEK DENND4A DHX38 DIDO1 DIP2C DLX1 DLX2 DLX3 DLX4 DLX5 DMAP1 DMBX1 DMRT1 DMRT2 DMRT3 DMRTA1 DMRTB1 DMRTC2 DMTF1 DNAJC2 DNMT1 DNMT3A DNMT3L DOT1L DPF1 DPF2 DPF3 DR1 DRAP1 DTX1 E2F1 E2F2 E2F3 E2F4 E2F5 E2F6 E2F8 E4F1 EAF1 EBF1 EBF2 EBF3 EBF4 ECD EDF1 EED EGR1 EGR2 EGR3 EGR4 EHF EHMT1 EHMT2 EIF2AK2 EIF5B ELAVL2 ELF1 ELF2 ELF3 ELF4 ELF5 ELK1 ELK3 ELK4 ELL ELL2 ELL3 ELOA ELOB ELOC EMX1 EMX2 EN1 EN2 EOMES EP300 EP400 EPAS1 EPC1 ERCC2 ERCC3 ERCC6 ERCC8 ERF ERG ESPL1 ESR1 ESR2 ESRRA ESRRB ESRRG ESX1 ETS1 ETS2 ETV1 ETV2 ETV4 ETV5 ETV6 EVX1 EWSR1 EYA2 EYA3 EYA4 EZH1 EZH2 FANK1 FBXL19 FBXO7 FCMR FEV FHL2 FHL5 FIGLA FIZ1 FLI1 FMR1 FOS FOSB FOSL1 FOSL2 FOXA1 FOXA2 FOXA3 FOXB1 FOXC1 FOXC2 FOXD1 FOXD2 FOXD3 FOXD4 FOXE1 FOXE3 FOXF1 FOXF2 FOXG1 FOXH1 FOXI1 FOXJ1 FOXJ2 FOXJ3 FOXK2 FOXL1 FOXL2 FOXM1 FOXN1 FOXN2 FOXN3 FOXN4 FOXO1 FOXO3 FOXO4 FOXP1 FOXP2 FOXP3 FOXP4 FOXQ1 FOXS1 FUBP1 FUBP3 FUS FXR1 FXR2 GABPA GABPB1 GATA1 GATA2 GATA3 GATA4 GATA5 GATA6 GATAD1 GATAD2A GATAD2B GBX2 GCFC2 GCM1 GCM2 GFI1 GFI1B GLI1 GLI2 GLI3 GLIS1 GLIS2 GLIS3 GMEB1 GMEB2 GON4L GRHL1 GSC GSC2 GSX1 GSX2 GTF2A1 GTF2A1L GTF2A2 GTF2B GTF2E1 GTF2E2 GTF2F1 GTF2F2 GTF2H1 GTF2H2 GTF2H3 GTF2H4 GTF2I GTF2IRD1 GTF3A GTF3C1 GTF3C2 GTF3C3 GTF3C4 GTF3C5 GZF1 H1-0 H1-10 H1-2 H1-3 H1-4 H1-5 H1-6 H2BC3 H2BC9 HABP4 HAND1 HAND2 HAVCR2 HAX1 HBP1 HCFC1 HCLS1 HDAC1 HDAC10 HDAC11 HDAC2 HDAC3 HDAC4 HDAC5 HDAC7 HDAC8 HDAC9 HDGF HDGFL2 HDX HELZ HELZ2 HES1 HES2 HES6 HES7 HESX1 HEXIM1 HEY1 HEY2 HEYL HHEX HIC1 HIC2 HIF1A HIF1AN HIF3A HINFP HIRA HIVEP1 HIVEP2 HIVEP3 HLF HLTF HLX HMBOX1 HMG20A HMG20B HMGA1 HMGA2 HMGB2 HMGB3 HMGB4 HMGN3 HMGN5 HMGXB3 HMGXB4 HMX1 HNF1A HNF1B HNF4A HNF4G HNRNPAB HNRNPD HNRNPK HNRNPR HNRNPUL1 HOMEZ HOPX HOXA1 HOXA10 HOXA11 HOXA2 HOXA3 HOXA4 HOXA5 HOXA6 HOXA7 HOXA9 HOXB1 HOXB13 HOXB2 HOXB3 HOXB4 HOXB5 HOXB6 HOXB7 HOXB8 HOXB9 HOXC10 HOXC11 HOXC12 HOXC13 HOXC4 HOXC5 HOXC6 HOXC8 HOXD1 HOXD10 HOXD11 HOXD12 HOXD13 HOXD3 HOXD4 HOXD8 HOXD9 HR HSBP1 HSF2 HSF2BP HSF4 HSFY2 HTATIP2 HTATSF1 HTT ID1 ID2 ID3 ID4 IGHMBP2 IKBKB IKBKG IKZF1 IKZF2 IKZF3 ILF2 ILF3 ING1 ING2 ING3 ING4 INSM1 INSM2 INTS12 IRF1 IRF2 IRF2BP1 IRF3 IRF4 IRF5 IRF6 IRF7 IRF8 IRF9 IRX1 IRX2 IRX3 IRX4 IRX5 IRX6 ISL1 ISL2 IVNS1ABP JADE1 JADE2 JADE3 JARID2 JAZF1 JDP2 JMJD1C JMY JRK JUN JUNB JUND KANK2 KAT2B KAT5 KAT6A KAT7 KCNIP3 KDM2A KDM2B KDM4A KDM4B KDM4C KDM5A KDM5B KDM5C KDM5D KHDRBS1 KHDRBS2 KLF1 KLF10 KLF11 KLF12 KLF13 KLF14 KLF15 KLF16 KLF2 KLF3 KLF4 KLF5 KLF6 KLF7 KLF8 KLF9 KMT2A KMT2B KMT2C KMT2D KNTC1 KRABD3 L3MBTL1 L3MBTL2 L3MBTL3 LBX1 LCOR LDB1 LDB2 LEF1 LHX1 LHX2 LHX3 LHX4 LHX5 LHX6 LHX9 LIMD1 LIN28A LMO1 LMO2 LMO3 LMO4 LMX1A LMX1B LYL1 LZTR1 LZTS1 MAF MAF1 MAFA MAFB MAFF MAFG MAFK MAML1 MAML3 MATR3 MAX MAZ MBD1 MBD2 MBD3 MBD3L1 MCM2 MCM3 MCM4 MCM5 MCM6 MCM7 MCM8 MCM9 MDM4 MECOM MECP2 MED1 MED12 MED13 MED14 MED15 MED16 MED17 MED20 MED21 MED23 MED26 MED27 MED30 MED31 MED4 MED6 MED8 MEF2A MEF2B MEF2C MEF2D MEIS1 MEIS2 MEIS3 MEN1 MEOX1 MEOX2 MIS18BP1 MITF MIXL1 MKX MLLT1 MLLT10 MLLT3 MLLT6 MLX MLXIP MLXIPL MMS19 MNT MNX1 MPHOSPH8 MPLKIP MRTFA MRTFB MSC MSL3 MSX1 MSX2 MTA1 MTA2 MTA3 MTF1 MTF2 MXD1 MXD3 MXD4 MXI1 MYB MYBBP1A MYBL1 MYBL2 MYC MYCBP MYCL MYCN MYEF2 MYF5 MYF6 MYNN MYOCD MYOD1 MYOG MYT1 MYT1L MZF1 NAA15 NAB1 NAB2 NANOG NAP1L2 NAP1L3 NAP1L4 NCOA1 NCOA2 NCOA3 NCOA4 NCOA5 NCOA6 NCOR1 NCOR2 NDN NEIL2 NELFA NELFB NELFCD NELFE NEUROD1 NEUROD2 NEUROD4 NEUROD6 NEUROG1 NEUROG2 NEUROG3 NFAT5 NFATC1 NFATC2 NFATC3 NFATC4 NFE2 NFE2L1 NFE2L2 NFE2L3 NFIA NFIB NFIC NFIL3 NFIX NFKB1 NFKB2 NFKBIA NFKBIB NFKBIL1 NFKBIZ NFRKB NFX1 NFXL1 NFYA NFYB NFYC NHLH1 NHLH2 NIFK NKD2 NKRF NKX2-1 NKX2-2 NKX2-3 NKX2-5 NKX3-1 NKX3-2 NKX6-1 NKX6-2 NME2 NMI NOCT NONO NOTCH2 NOTCH3 NOTCH4 NPAS1 NPAS2 NPAS3 NPM2 NR0B1 NR0B2 NR1D1 NR1D2 NR1H2 NR1H3 NR1H4 NR1I2 NR1I3 NR2C1 NR2C2 NR2E1 NR2E3 NR2F1 NR2F2 NR2F6 NR3C1 NR3C2 NR4A1 NR4A2 NR4A3 NR5A1 NR5A2 NRBF2 NRF1 NRIP1 NRL NSD1 NSD2 NSD3 NSMCE3 NUPR1 OLIG1 OLIG2 OLIG3 ONECUT1 ONECUT2 ORC2 OTX1 OTX2 OVOL1 OVOL2 PA2G4 PAPOLA PAPOLB PAPOLG PARN PARP1 PATZ1 PAWR PAX1 PAX2 PAX3 PAX4 PAX5 PAX6 PAX7 PAX8 PAX9 PAXBP1 PBRM1 PBX1 PBX2 PBX3 PBX4 PBXIP1 PCBD1 PCBD2 PCGF2 PCGF6 PDCD11 PDLIM1 PDLIM4 PDX1 PEG3 PER1 PER2 PER3 PGR PHB2 PHF1 PHF10 PHF12 PHF13 PHF14 PHF19 PHF2 PHF20 PHF21B PHF23 PHF3 PHF5A PHF6 PHF7 PHF8 PHOX2A PHOX2B PHTF1 PIAS1 PIAS2 PIAS3 PIAS4 PIR PITX1 PITX2 PITX3 PKNOX1 PKNOX2 PLAG1 PLAGL2 PLRG1 PML PMS1 PNN POGK POLR1A POLR1B POLR1C POLR1D POLR1E POLR1H POLR2A POLR2B POLR2C POLR2D POLR2E POLR2F POLR2G POLR2H POLR2I POLR2J POLR2K POLR3A POLR3B POLR3C POLR3D POLR3E POLR3F POLR3H POLR3K POU1F1 POU2AF1 POU2F1 POU2F2 POU2F3 POU3F1 POU3F2 POU3F3 POU3F4 POU4F1 POU4F2 POU4F3 POU5F1 POU5F2 POU6F1 PPARA PPARD PPARG PPARGC1A PPARGC1B PQBP1 PRDM1 PRDM10 PRDM12 PRDM13 PRDM14 PRDM16 PRDM2 PRDM4 PRDM5 PRDM6 PRDM8 PRDM9 PREB PRICKLE3 PROP1 PROX1 PRP4K PRRX1 PRRX2 PSIP1 PTF1A PTTG1 PURA PWP1 PYGO1 PYGO2 RAD51 RAD51B RAD54B RAI1 RAI14 RARA RARB RARG RAX RB1 RBAK RBBP4 RBBP7 RBBP8NL RBCK1 RBFOX2 RBL1 RBL2 RBM14 RBM15 RBM39 RBM7 RBMX RBMXL2 RBPJ RBPJL RCOR2 REL RELA RELB RERE REST REXO4 RFC1 RFX1 RFX2 RFX3 RFX4 RFX5 RFX6 RFX7 RFXANK RFXAP RGS14 RING1 RLF RLIM RNF14 RNF141 RNF19A RNF2 RNF4 RNF6 RNPS1 RORA RORB RORC RREB1 RSF1 RUNX1T1 RUNX2 RUNX3 RUVBL1 RUVBL2 RXRA RXRB RXRG RYBP SAFB SAFB2 SALL1 SALL2 SALL3 SALL4 SAP18 SAP30 SAP30BP SATB1 SATB2 SCAF1 SCAND1 SCMH1 SCML2 SCRT2 SEC14L2 SERTAD1 SERTAD2 SERTAD3 SETBP1 SF1 SFMBT1 SFPQ SFSWAP SHOX2 SHPRH SIM1 SIM2 SIN3A SIN3B SIRT1 SIRT2 SIRT3 SIRT4 SIRT5 SIRT7 SIX1 SIX2 SIX3 SIX4 SIX5 SIX6 SKI SKIL SLA2 SLF1 SMAD1 SMAD2 SMAD3 SMAD4 SMAD5 SMAD6 SMAD7 SMAD9 SMARCA1 SMARCA2 SMARCA4 SMARCA5 SMARCAD1 SMARCB1 SMARCC1 SMARCC2 SMARCD1 SMARCD2 SMARCD3 SMARCE1 SMURF2 SMYD1 SNAI1 SNAI2 SNAI3 SNAPC1 SNAPC2 SNAPC3 SNAPC4 SNAPC5 SND1 SNIP1 SNRNP27 SNRPB SNRPD1 SOWAHC SOX1 SOX10 SOX11 SOX12 SOX13 SOX14 SOX15 SOX17 SOX2 SOX21 SOX3 SOX30 SOX4 SOX5 SOX6 SOX7 SOX8 SOX9 SP1 SP140 SP2 SP3 SP4 SP7 SP8 SPDEF SPEN SPI1 SPIB SPIC SPO11 SPZ1 SREBF1 SREBF2 SRF SRRM1 SRSF1 SRSF2 SRSF3 SRSF5 SRSF6 SRSF9 SRY SS18L1 SSB SSBP2 SSBP3 SSBP4 SSRP1 ST18 STAT1 STAT2 STAT3 STAT4 STAT5A STAT5B STAT6 SUB1 SUFU SUGP1 SUGP2 SUPT7L SUV39H2 SUZ12 TADA2A TADA3 TAF10 TAF11 TAF12 TAF13 TAF15 TAF1B TAF1C TAF4 TAF4B TAF5 TAF5L TAF6 TAF7 TAL1 TAL2 TARBP2 TARDBP TAX1BP3 TBC1D22A TBC1D2B TBL1X TBP TBPL1 TBR1 TBX1 TBX10 TBX15 TBX18 TBX19 TBX2 TBX20 TBX21 TBX22 TBX3 TBX4 TBX5 TBX6 TBXT TCEA1 TCEA2 TCEA3 TCEAL1 TCEANC TCEANC2 TCERG1 TCF12 TCF15 TCF19 TCF20 TCF21 TCF3 TCF4 TCF7 TCF7L1 TCF7L2 TCFL5 TCOF1 TEAD1 TEAD2 TEAD3 TEAD4 TEF TFAP2A TFAP2B TFAP2C TFAP2D TFAP2E TFAP4 TFCP2 TFCP2L1 TFDP1 TFDP2 TFE3 TFEB TFEC TFPT TGFB1I1 TGIF1 TGIF2 THAP7 THRA THRAP3 THRB TIAL1 TIGD4 TIMELESS TLE1 TLE2 TLE3 TLE5 TLE6 TLX1 TLX2 TLX3 TMF1 TNFAIP3 TOB1 TOE1 TOP2B TOPORS TOX TOX2 TOX3 TOX4 TP53 TRIB3 TRIM15 TRIM16 TRIM21 TRIM24 TRIM25 TRIM27 TRIM28 TRIM31 TRIM32 TRIM33 TRIP11 TRIP13 TRIP4 TRIP6 TRPS1 TRRAP TSC22D1 TSC22D2 TSC22D3 TSC22D4 TSG101 TSHZ1 TSHZ2 TSHZ3 TTF2 TULP3 TULP4 TWIST1 UBE2K UBN1 UBP1 UBTF UIMC1 UPF1 URI1 USF1 USF2 UTF1 VAX1 VAX2 VDR VEZF1 VGLL1 VGLL2 VHL VSX1 VSX2 WBP11 WT1 WWP1 WWTR1 XAB2 XBP1 XPC XRCC3 XRCC5 XRCC6 YAF2 YBX1 YBX2 YBX3 YEATS2 YEATS4 YTHDC1 YY1 ZBTB1 ZBTB10 ZBTB11 ZBTB12 ZBTB14 ZBTB16 ZBTB17 ZBTB18 ZBTB2 ZBTB20 ZBTB21 ZBTB22 ZBTB24 ZBTB25 ZBTB26 ZBTB3 ZBTB32 ZBTB33 ZBTB34 ZBTB38 ZBTB39 ZBTB40 ZBTB43 ZBTB45 ZBTB48 ZBTB5 ZBTB6 ZBTB7A ZBTB7B ZBTB9 ZDHHC13 ZDHHC15 ZDHHC16 ZDHHC2 ZDHHC21 ZDHHC6 ZDHHC7 ZDHHC9 ZEB1 ZEB2 ZFHX2 ZFHX3 ZFP1 ZFP14 ZFP2 ZFP28 ZFP30 ZFP36 ZFP36L1 ZFP36L2 ZFP37 ZFP41 ZFP42 ZFP57 ZFP62 ZFP64 ZFP82 ZFP90 ZFP91 ZFPL1 ZFPM1 ZFPM2 ZFX ZHX1 ZHX2 ZHX3 ZIC1 ZIC2 ZIC3 ZKSCAN1 ZKSCAN3 ZKSCAN4 ZKSCAN5 ZKSCAN8 ZMYM2 ZMYND11 ZNF112 ZNF148 ZNF18 ZNF219 ZNF250 ZNF276 ZNF292 ZNF296 ZNF319 ZNF394 ZNF418 ZNF423 ZNF445 ZNF483 ZNF496 ZNFX1 ZNHIT3 ZSCAN10 ZSCAN18 ZSCAN2 ZSCAN21 ZSCAN22 ZSCAN26 ZSWIM4 ZZZ3
Column: 41467_2023_43602_MOESM3_ESM.xlsx-Supplementary_Data_5-Unnamed_1
Caption: We previously established NYGCe00**1**  Supplementary Data 1 - 5

Genes (121): AFF4 AHR AIP APBB2 ARID1B ASB1 BHLHA15 BMAL1 BRWD1 CBX4 CDX4 CEBPA CHD5 CNOT6 CREBZF CRY1 CTDP1 CTNNB1 DLX5 E2F1 EBF1 EGR3 EHF ELK3 EMX1 FOXN2 FOXQ1 GATA1 GTF2A2 H1-4 HIF3A HOXB3 HOXC13 HSFY1 HTATIP2 INSM1 ISL2 JADE3 JUNB JUND KLF10 KLF14 LHX4 MECP2 MEOX2 MLLT6 MPHOSPH8 NBPF11 NEUROG1 NEUROG2 NEUROG3 NFAT5 NFKBIB NKRF NKX3-2 NR1D2 NR1I2 PAX2 PAX7 PHF12 PHOX2A POLR2B POLR2J POU2F3 POU3F2 PRDM5 PRDM6 RAI14 RBPJ RCOR2 RORB SCRT2 SIX5 SKI SLA2 SMAD3 SNAI2 SOX15 TAF1L TAF5 TBPL1 TCEA2 TFEB THRA TOX4 TSC22D3 TSHZ3 UBE2K VAX2 VGLL2 ZBTB18 ZBTB43 ZFP2 ZFPM1 ZFY ZIC1 ZIM3 ZKSCAN3 ZNF107 ZNF136 ZNF141 ZNF200 ZNF239 ZNF250 ZNF282 ZNF3 ZNF311 ZNF324 ZNF34 ZNF440 ZNF441 ZNF502 ZNF510 ZNF547 ZNF554 ZNF563 ZNF573 ZNF639 ZNF671 ZNF92 ZZZ3
Column: 41467_2023_43602_MOESM3_ESM.xlsx-HitTFs-RIGAR-Tdpos-vs-Dox-Gene
Caption: We previously established NYGCe00**1**  Supplementary Data 1 - 5

Genes (118): AFF4 AHR AIP APBB2 ARID1B ASB1 BHLHA15 BMAL1 BRWD1 CBX4 CDX4 CEBPA CHD5 CNOT6 CREBZF CRY1 CTDP1 CTNNB1 DLX5 E2F1 EBF1 EGR3 ELK3 EMX1 FOXN2 FOXQ1 GATA1 H1-4 HIF3A HOXB3 HOXC13 HSFY1 HTATIP2 INSM1 ISL2 JADE3 JUNB JUND KLF10 KLF14 LHX4 MECP2 MEOX2 MLLT6 MPHOSPH8 NBPF11 NEUROG1 NEUROG3 NFAT5 NFKBIB NKRF NKX3-2 NR1D2 NR1I2 PAX2 PAX7 PHF12 PHOX2A POLR2B POLR2J POU2F3 POU3F2 PRDM5 PRDM6 RAI14 RBPJ RCOR2 RORB SCRT2 SIX5 SKI SLA2 SMAD3 SNAI2 SOX15 TAF1L TAF5 TBPL1 TCEA2 TFEB THRA TOX4 TSC22D3 TSHZ3 UBE2K VAX2 VGLL2 ZBTB18 ZBTB43 ZFP2 ZFPM1 ZFY ZIC1 ZIM3 ZKSCAN3 ZNF107 ZNF136 ZNF141 ZNF200 ZNF239 ZNF250 ZNF282 ZNF3 ZNF311 ZNF324 ZNF34 ZNF440 ZNF441 ZNF502 ZNF510 ZNF547 ZNF554 ZNF563 ZNF573 ZNF639 ZNF671 ZNF92 ZZZ3
Column: 41467_2023_43602_MOESM3_ESM.xlsx-HitTFs-RRA-Tdneg-vs-Dox-Gene; 41467_2023_43602_MOESM3_ESM.xlsx-HitTFs-RRA-Tdneg-vs-Tdpos-Gene
Caption: We previously established NYGCe00**1**  Supplementary Data 1 - 5

Paper: PMC10724217
